Paper: PMC13688390
Source: Rummagene, which extracts columns of genes from supplementary tables. Genes are given as human symbols even where the study used another organism, and not in the table's order.

Column: v1.xml-Table_3-Gene
Genes (8): ALPL PPARG LIPE FABP4 FASN MGLL PNPLA2 CPT1A

Column: v1.xml-Table_4-Target_protein
Genes (7): SREBF1 CPT1A GAPDH FADS1 FABP4 CD36 SCD
